Paper: PMC7477044
Source: Rummagene, which extracts columns of genes from supplementary tables. Genes are given as human symbols even where the study used another organism, and not in the table's order.

Column: Table_1.DOCX-1-Gene
Caption: the testing cohorts. The baseline clinical characteristics of the TCGA cohort are shown in **Table S1**  Click here for additional data file
Genes (40): FGB, CSAG1, SLC6A4, DSC3, FUT9, HMGA2, ITIH2, CDH18, CXCL9, PAX3, ANXA10, HP, IFNG, FOXN4, KRT20, MMP10, ALDOB, S100A2, CDKN2A, PAX6, KIF1A, MAGEA3, DAPL1, MMP13, YBX2, HABP2, FSTL5, GABRA3, KRT5, CXCL10, TAC3, LIN28B, FGA, UGT1A9, FAT2, UGT1A7, PCDH11X, TCN1, BNC1, UGT1A10

Column: fimmu-11-01900.nxml--Characteristics
Caption: 10 selected genes were significantly associated with OS in mUC patients receiving ICI therapy (**Table 2**)  Univariate Cox regression analyses of 10 genes selected via LASSO analysis based on overall survival in the training cohortFavorableCDH18CXCL10FOXN4SLC6A4CXCL9PCDH11XDetrimentalITIH2BNC1DAPL1FGB
Genes (10): ITIH2, CXCL9, FGB, CXCL10, CDH18, SLC6A4, FOXN4, BNC1, DAPL1, PCDH11X
